Source: Rummagene, which extracts columns of genes from supplementary tables. Genes are given as human symbols even where the study used another organism, and not in the table's order.

Genes (13): TCF7L2, ROBO1, PTPRT, GCK, ADCY5, APOB, HS6ST3, G6PC2, PRPF31, GCKR, FOXA2, SLC30A8, MTNR1B
Column: 42003_2022_3702_MOESM3_ESM.xlsx-Supplementary_Data_1-Unnamed_2
Caption: FI through association tests using WGS data from fifteen cohorts in TOPMed (Supplementary Table **1**)  Supplementary Data 1-9

Genes (10): G6PC2, MTNR1B, FOXA2, ADCY5, TCF7L2, SLC30A8, GCK, PTPRT, GCKR, ROBO1
Column: 42003_2022_3702_MOESM3_ESM.xlsx-Supplementary_Data_2-Unnamed_2
Caption: FI through association tests using WGS data from fifteen cohorts in TOPMed (Supplementary Table **1**)  Supplementary Data 1-9

Genes (12): G6PC2, HS6ST3, ROBO1, SLC30A8, FOXA2, APOB, GCK, TCF7L2, GCKR, MTNR1B, PTPRT, ADCY5
Column: 42003_2022_3702_MOESM3_ESM.xlsx-Supplementary_Data_3-Unnamed_2; 42003_2022_3702_MOESM3_ESM.xlsx-Supplementary_Data_5-Unnamed_2
Caption: FI through association tests using WGS data from fifteen cohorts in TOPMed (Supplementary Table **1**)  Supplementary Data 1-9

Genes (11): PTPRT, ROBO1, G6PC2, TCF7L2, GCKR, APOB, FOXA2, ADCY5, MTNR1B, GCK, SLC30A8
Column: 42003_2022_3702_MOESM3_ESM.xlsx-Supplementary_Data_4-Unnamed_1
Caption: FI through association tests using WGS data from fifteen cohorts in TOPMed (Supplementary Table **1**)  Supplementary Data 1-9

Paper: PMC9334637
